Paper: PMC7017452
Source: Rummagene, which extracts columns of genes from supplementary tables. Genes are given as human symbols even where the study used another organism, and not in the table's order.

Column: 12920_2020_690_MOESM8_ESM.xls-AF_TNLMidtrimSIV98_after21-befo-SYMBOL
Caption: an increase in expression from midtrimester to term gestation (2776 genes) and a decrease (341**8**)  Additional file 8: Table S2. Genes differentially expressed with gestational age during midtrimester. Columns are the same as in Table S1, except that the comparison is between late (21.1–24.0 weeks) versus early (16.4–21.0 weeks) midtrimester gestation
Genes (264): A1CF, ABCC2, ABHD14A-ACY1, ACE2, ACO2, ACSL5, ACVR2A, ACY3, ADD3, AFP, AGMAT, AGT, AIG1, AK4, ALDH1A1, ALDOB, ANO6, ANPEP, ANXA13, ANXA4, APOA1, APOA4, APOB, APOBEC1, APOC2, APOC3, AQP4, AQP5, ARPC1A, ARSL, ASAH2, ASS1, B4GALT6, BCL2L14, BCL2L15, BPHL, BRCA2, BTNL3, BZW2, C11orf24, C3orf85, CALD1, CAPN3, CCL25, CDH10, CDH17, CDHR2, CDK6, CDON, CDX1, CDX2, CEBPZOS, CENPN, CHIC1, CHN1, CHP2, CIB2, CLMN, CLRN3, CMBL, CPS1, CREB3L3, CRYL1, CTNNAL1, CTSA, CTXND1, CYP2C18, CYP2C19, CYP2C9, DAB1, DENND5B, DEPDC7, DGAT1, DHRS11, DMAC2, DOCK5, DPH3, DPP4, ENTPD7, EPHX2, EPS8L3, EPSTI1, FABP1, FABP2, FGB, FMO1, FN1, FOLH1, FOLR1, FZD7, GBA3, GBP2, GBP3, GDA, GIPC2, GLMP, GNG4, GNS, GOLT1A, GSTA1, GSTA2, GSTK1, GUCY2C, H3C1, HADH, HEBP1, HEPH, HHLA2, HNF4G, HSD17B14, IGSF23, IL40, ING2, ISX, ITGAV, KCNA4, KCNJ13, KIF15, KIF24, KLF12, KLHL13, KPLCE, KPRP, LCE1A, LCE1B, LCE1C, LCE1D, LCE1E, LCE1F, LCE2A, LCE2B, LCE2C, LCE2D, LCE3B, LCE5A, LCMT1, LETMD1, LGALS4, LIMA1, LMO1, LMO3, LPCAT2, LPGAT1, LRRC19, MAF, MAN2A1, MAOB, MAP1B, MAP7D3, MEP1A, MME, MOGAT2, MPC2, MS4A8, MTMR11, MTTP, MUC13, MUC17, MUC21, MUC7, MYL2, MYO1A, MYRFL, NDC1, NEDD4, NFATC2, NHEJ1, NIBAN1, NR1H4, OAT, OGG1, OLFM3, ONECUT2, OR7C1, OTC, PAH, PBLD, PCDH9, PDE10A, PDE3A, PHGR1, PHLDB2, PKP2, PLA2G12B, PLSCR5, PPID, PRAP1, PRKAB2, PRKCA, PRORP, PTDSS1, QPRT, RAB29, RARRES1, RBP2, RGN, RHCG, RNF186, RRAGD, S100G, SBK1, SBSN, SELENOP, SEMA5A, SI, SLC15A1, SLC25A20, SLC26A3, SLC2A2, SLC30A1, SLC35D2, SLC38A1, SLC3A1, SLC40A1, SLC5A12, SLC6A19, SLC6A8, SLC7A7, SLC7A9, SLN, SMCO3, SMIM24, SMLR1, SMPDL3A, SOX4, SPACA3, SPRR2G, STEAP4, SUCLG2, SULT1B1, SULT1C2, SULT1E1, SULT2A1, TBC1D1, TCEAL7, TDP2, TFPI, TGFBI, TGM2, THG1L, THRB, TIMM9, TM4SF20, TM4SF5, TMEM106A, TMEM207, TMEM270, TMIGD1, TRHDE, TTC38, TTR, UBASH3B, UBD, UGT2A3, UGT2B17, USH1C, VAMP7, VIL1, VTCN1, XDH, XPNPEP2, ZMYND10, ZNF880, ZNHIT3

Column: 12920_2020_690_MOESM16_ESM.xls-TableS10-SYMBOL
Caption: in pregnancies with a male compared to those with a female fetus (Additional file **16**)  Additional file 16: Table S10. Genes differentially expressed with fetal sex. Columns are the same as in Table S1, except that the comparison is between pregnancies with a male versus a female fetus
Genes (137): A2ML1, ABHD5, ADIPOR2, ALOX12, AMPD3, ANKRD31, ANKRD37, ARG2, ARK2N, BLVRB, BNIP3, C12orf56, CABLES1, CCNG2, CEACAM7, CRCT1, CRNN, CRYBG1, CRYBG3, CYP2B6, CYP4F22, DDX3Y, DKK1, DUSP14, EIF1AY, EPHA2, EPHX3, ESR1, FBXO32, GPR50, GPX3, GRPEL2, GYS2, H2AC25, HAL, HECTD1, HILPDA, HK2, HMOX1, HPGD, IL18, IL1A, ITPKC, ITPRIPL2, JMY, JUNB, KDM5D, KDM6A, KLK10, KLK6, KPRP, KRT13, LCE3D, LCE3E, LPIN1, LRATD1, LRP10, LY6K, MALL, MAP3K9, ME1, MRPS10, MUCL3, MXD1, NCCRP1, NCEH1, NDRG4, NMU, NR1D1, PABIR2, PAPSS2, PHACTR4, PHAF1, PHLDA1, PI4K2A, PIM1, PKP1, PLA2G4D, PLCXD1, PLIN3, PORCN, PPARD, PPL, PPP1R3C, PPP4R1, PRDM1, PRKCH, PSCA, PSMC6, RANBP9, RDH13, RELL1, RIOK3, RNF19B, RNF39, RPS4Y1, RPS4Y2, S100A9, SACK1A, SACK1D, SASH1, SCNN1B, SDR9C7, SERPINB3, SERPINB4, SERTAD2, SESN2, SH3GL1, SLC6A9, SLC7A5, SNRK, SNX9, SOWAHC, SOX7, SPINK6, SPNS2, SULT1C3, SYNPO2L, TIMP2, TMEM238L, TMPRSS11D, TMSB4Y, TP53BP2, TSC22D2, TUBB6, UGCG, UPP1, USP2, USP6NL, USP9Y, UTY, VSIG10L, YOD1, ZFP36, ZFY, ZNF185, ZNF426
